Paper: PMC3658960
Gene lists read by software from the paper's tables and supplementary files (Rummagene). Names were converted to human gene symbols, whatever the organism studied; row order is not kept.

Column: pone.0064307.s001.docx-0-Nearby_Gene
Caption: The genetic loci and risk-allele frequencies are listed in **Table S1**  Genetic loci and genotype frequencies among members of the EPIC-Potsdam subcohort for 42 SNPs associated with Type 2 Diabetes. (DOCX)  Click here for additional data file
Genes (33): BCL11A, HNF1A, TP53INP1, VEGFA, GCK, TCF7L2, THADA, WFS1, KLF14, CDKN2A, GIPR, PROX1, FTO, GCKR, KCNQ1, ADAMTS9, ZFAND6, IGF2BP2, PRC1, HHEX, NOTCH2, HNF1B, RBMS1, ARAP1, CDKAL1, HMGA2, JAZF1, DCD, SLC30A8, ZBED3, IRS1, ADCY5, MTNR1B
